Paper: PMC9163387
Gene lists read by software from the paper's tables and supplementary files (Rummagene). Names were converted to human gene symbols, whatever the organism studied; row order is not kept.

Column: fimmu-13-881162.nxml--Cytokines_chemokines_other_factors
Caption: cytokines and pro-regenerative molecules in OECs has been reported in a series of studies (**Table 1**)  Main cytokines, chemokines and other factors expressed in olfactory ensheathing cellsCXCL1MCP-1CX3CL1CXCL12MFGE-8IL-10IL-4TGFβIL-1βIL-6SPARCCebpbTNFαMMP2SERPIN1PAR1THBDSCARB2RND1VAV1ESM1CYR61ANGPT2S100A9BDNFNGFCNTFNT-3NT-4/5GDNFNeuturinCDH2NCAM1LamininFibronectinTenascinL1
Genes (26): ANGPT2 BDNF CCL2 CCN1 CDH2 CNTF CX3CL1 CXCL1 CXCL12 CYRIB ESM1 GDNF IL10 IL4 IL6 MMP2 NCAM1 NGF NTF3 NTF4 RND1 S100A9 SCARB2 SPARC THBD VAV1
